Paper: PMC12592451
Source: Rummagene, which extracts columns of genes from supplementary tables. Genes are given as human symbols even where the study used another organism, and not in the table's order.

Column: 41598_2025_22732_MOESM1_ESM.docx-0-Gene_Symbol
Genes (34): ABCC5 AKAP1 ARHGAP12 BTRC CAV1 CCNJ CDH2 CELSR1 DDR1 EPB41L1 ETS1 FLRT3 FZD6 GARRE1 GRB10 IKBKB IPO8 KLHL3 KPNA4 M6PR MAP3K11 MYH9 NLK PALS1 PODXL PPP1R2 PXN RAB10 RAD23B RNF11 SMARCD1 SULF1 TAB3 UBAP1
